Gene lists read by software from the paper's tables and supplementary files (Rummagene). Names were converted to human gene symbols, whatever the organism studied; row order is not kept.

Genes (14): JAG2 MSX1 SUMO1 PAX7 FOXE1 CDH1 TCOF1 CRISPLD2 ROCK1 COL2A1 TGFA TBX22 GRHL3 IRF6
Column: Table_1.XLSX-Table_S1-Table_S1_Gene_ontology_annotations_of_genes_mentioned_in_Table_1_by_PANTER_tool_http_pantherdb_org
Caption: #Further information about the molecular function, biological process and relative pathway is given in **Supplementary Table S1**  Click here for additional data file

Genes (32): FTCD CBS FOLR1 SLC46A1 MTRR SHMT2 BHMT ALDH1L1 TCN2 FOLR3 MTHFR MAT2B MTHFS RFC1 MTR MAT1A PON1 DMGDH SLC19A1 FOLR2 CTH DHFR SHMT1 AHCY TYMS BHMT2 FOLH1 MTHFD2 GNMT NOS3 MAT2A MTHFD1
Column: Table_1.XLSX-Table_S2-Table_S2_Gene_ontology_annotations_of_genes_mentioned_in_Table_2_by_PANTER_tool_http_pantherdb_org
Caption: #Further information about the molecular function, biological process and relative pathway is given in **Supplementary Table S1**  Click here for additional data file

Genes (13): PHF8 SOX9 OFD1 FGFR1 SMS FGFR2 COL11A1 EFNB1 TGFB2 COL11A2 BCOR PQBP1 FLNA
Column: Table_1.XLSX-Table_S3-Table_S3_Gene_ontology_annotations_of_genes_mentioned_in_Table_3_by_PANTER_tool_http_pantherdb_org
Caption: #Further information about the molecular function, biological process and relative pathway is given in **Supplementary Table S1**  Click here for additional data file

Genes (13): POMGNT2 FOXL1 GRHL3 PAX9 DLK1 IRF6 CTNNA2 MAU2 PRKN DOCK9 YAP1 FOXC2 NSD2
Column: Table_1.XLSX-Table_S4-Table_S4_Gene_ontology_annotations_of_genes_mentioned_in_Table_4_by_PANTER_tool_http_pantherdb_org
Caption: #Further information about the molecular function, biological process and relative pathway is given in **Supplementary Table S1**  Click here for additional data file

Genes (11): IRF6 POMGNT2 YAP1 NSD2 MAU2 DLK1 PRKN PAX9 DOCK9 GRHL3 CTNNA2
Column: fcell-08-592271.nxml--Gene
Caption: associated polymorphisms, while exome/genome sequencing (WES/WGS) studies are more focused on rare genetic mutations. **Table 4**  Genome wide association studies in NSCPO cohortsGRHL3YAP1PARK2CTNNA2DLK1DOCK9FOXC2-FOXL1IRF6MAU2PAX9POMGNT2WHSC1

Paper: PMC7606870
